Source: Rummagene, which extracts columns of genes from supplementary tables. Genes are given as human symbols even where the study used another organism, and not in the table's order.

Genes (62): ADH1B, AMTN, ASB5, ATP1A2, BPIFB1, BPIFB2, C7, COL11A1, CRISP3, CRNN, CSAG1, CSAG3, CST1, CTHRC1, CXCL10, CXCL11, DSPP, ECRG4, ESM1, FLG, HOXC10, HOXC9, HOXD10, HOXD11, IL36A, KREMEN2, KRT17, KRT24, KRT75, LGR5, LRRC15, MAGEA2B, MAGEA3, MAGEA4, MAL, MMP1, MMP10, MMP11, MMP12, MMP13, MMP3, MMP9, MUC21, MUC5B, MUCL3, MYOC, MYZAP, OR13H1, PCP4, PI16, POTEE, POTEF, PPP1R3C, SALL4, SCARA5, SCGB2A2, SCGB3A1, SFTA2, SPINK7, SPP1, TFF3, ZNF536
Column: FEB4-11-3126-s008.docx-0-Gene
Caption: were screened by R3.6.3. The DEGs of the in‐house cohort was shown in Table **S3**  Table S3. The DEGs of the in‐house RNA‐seq  Click here for additional data file

Paper: PMC8564100
